Paper: PMC8533248
Gene lists read by software from the paper's tables and supplementary files (Rummagene). Names were converted to human gene symbols, whatever the organism studied; row order is not kept.

Column: biomedicines-09-01471.nxml--Target_Gene_s
Caption: **Table 2**  Antifibrotic miRNAs involved in SSc pathogenesisSMAD3COL1A1UnknownCOL1A1COL3A1TAB1TGFBR2ITGB3STAT6NOTCH2
Genes (6): COL1A1, ITGB3, NOTCH2, SMAD3, STAT6, TGFBR2
